Paper: PMC5424886
Source: Rummagene, which extracts columns of genes from supplementary tables. Genes are given as human symbols even where the study used another organism, and not in the table's order.

Column: main.nxml--Symbol
Caption: Table 1, **Table 2**  List of the top genes down-regulated by [Ca2+]o treatment: Top 10 for each time point. p value assed based on pair-wise comparisons with the untreated controls using Student's t-test (two sided, unpaired, assuming unequal variances)DDIT4RNF186STC2PPP2R2AHHEXFOXP1STC1POLQSLC30A1KIF15MT1XMT1FJUNATF3MND1TNS1DTLCDC6ASCL2TAGLNASNSE2F7SLC7A11MCM10PSAT1
Genes (25): DDIT4, POLQ, PPP2R2A, SLC30A1, MT1X, ASCL2, HHEX, DTL, ATF3, SLC7A11, STC2, TNS1, JUN, STC1, MT1F, ASNS, KIF15, PSAT1, RNF186, MND1, FOXP1, E2F7, CDC6, MCM10, TAGLN
